Paper: PMC3158088
Gene lists read by software from the paper's tables and supplementary files (Rummagene). Names were converted to human gene symbols, whatever the organism studied; row order is not kept.

Column: pone.0023657.s001.xls-Sheet1-Unnamed_8
Caption: expression, class 2: non-specific, class 3: non-cardiac, and class 4: cardiac expression (Figure 2A; **Dataset S1**)  Results of cell surface marker screening. Percentages of each quadrant, classification and antibody information for each antibody are shown.(XLS)  Click here for additional data file
Genes (169): CD81, CD74, CD44, ICAM3, IL3RA, LIFR, KLRD1, CD244, NECTIN2, MUC1, IL2RB, TFRC, PECAM1, CD47, PTGDR2, CD63, LAMP2, F11R, TNFRSF1A, DPP4, TNFRSF9, CD55, CD37, CSF3R, CD164, CD28, CD19, ABCG2, FLT3, CD2, IGF1R, CD6, ICOS, ERBB2, KLRK1, SEMA4D, ABCB1, IL4R, CCR6, PDCD1, CD46, GYPA, THBD, GP9, CD53, CD177, CD226, ICOSLG, KIR2DS1, CD80, IL12RB1, SELE, L1CAM, CD209, CD5, TNFRSF4, C5AR1, CEACAM8, LRP1, ITGB2, SIRPB1, SELL, MRC1, KIR3DL1, KLRB1, LAIR1, CD109, CD274, ITGA5, CCR5, CD163, BSG, PTPRC, FCAR, ALCAM, PSG1, CD24, CD99, CD38, CD4, CD9, SELPLG, SEMA7A, CD48, CD36, TNFRSF13B, KIT, CD84, FCER2, PLAUR, CR2, CD200, ITGB4, CXCR4, CDH5, CD40LG, INSR, TNFRSF8, PDCD1LG2, CD27, TNFRSF1B, SELP, CTLA4, ITGAE, NGFR, SIGLEC7, CD14, CD72, NT5E, ICAM1, ITGA6, KDR, TSPAN7, B3GAT1, CD86, NCR2, CD93, ANPEP, MCAM, VCAM1, CD83, CD58, IL10RA, CXCR3, FCGR1A, CR1, MME, CD7, CD34, CCR7, LILRA5, CD151, FAS, IL2RG, FUT4, CD180, THY1, IFNGR1, LAMP1, TNFSF8, NCR1, TLR2, CD59, IL6ST, CD69, ENTPD1, ITGB1, TNFRSF13C, NCAM1, IL7R, CD40, F3, CCR3, CD22, FASLG, SLAMF1, NCR3, CD70, ITGA1, IL1R2, CD33, LY9, CXCR1, SPN, IL6R, ICAM2, CSF2RA, SDC1, ITGB3
